Paper: PMC10632150
Gene lists read by software from the paper's tables and supplementary files (Rummagene). Names were converted to human gene symbols, whatever the organism studied; row order is not kept.

Column: 41588_2023_1520_MOESM4_ESM.xlsx-Supplementary_Table_7-Unnamed_1
Caption: for fetal sex and gestational duration against fetal (n = 65,405), maternal (n = 6**1**)  Supplementary Tables 1–19
Genes (29): ADCY5, ADRB1, ARHGAP26, CHRM3, CRPPA, DCST2, EBF1, ENTPD4, EPAS1, ESR1, FES, FKBP5, GPR139, HACE1, HSPA4, KCNQ1, KLF4, LMO1, NLRP13, NUDT3, PDE10A, PDLIM5, SERPINA1, SLC38A4, SLC45A4, SLC6A2, SLC7A5, TBX20, YKT6

Column: 41588_2023_1520_MOESM4_ESM.xlsx-Supplementary_Table_7-Unnamed_66
Caption: for fetal sex and gestational duration against fetal (n = 65,405), maternal (n = 6**1**)  Supplementary Tables 1–19
Genes (5): CRPPA, HACE1, KCNQ1, PDE10A, TBX20

Column: 41588_2023_1520_MOESM4_ESM.xlsx-Supplementary_Table_7-Unnamed_67
Caption: for fetal sex and gestational duration against fetal (n = 65,405), maternal (n = 6**1**)  Supplementary Tables 1–19
Genes (11): BMPR1B, CA5A, CAMK2B, CRPPA, FANCE, HACE1, MYLK, NR2F2, PDE10A, RMND1, TBX20

Column: 41588_2023_1520_MOESM4_ESM.xlsx-Supplementary_Table_10-Supplementary_Table_10_Summary_statistics_from_the_WLM_and_parent-offspring_conditional_analysis_in_MoBa_for_the_41_lead_SNPs; 41588_2023_Article_1520.nxml--Locus_name
Caption: for fetal sex and gestational duration against fetal (n = 65,405), maternal (n = 6**1**)  Supplementary Tables 1–19
Genes (28): ACTBL2, ADCY5, ADRB1, ARHGAP26, CHRM3, CRPPA, DCST2, EBF1, ENTPD4, EPAS1, ESR1, HACE1, HSPA4, KCNQ1, KLF4, LMO1, NLRP13, NR2F2, NUDT3, PDE10A, PDLIM5, SERPINA1, SLC38A4, SLC45A4, SLC6A2, SLC7A5, TBX20, YKT6

Column: 41588_2023_1520_MOESM4_ESM.xlsx-Supplementary_Table_11-Unnamed_4
Caption: for fetal sex and gestational duration against fetal (n = 65,405), maternal (n = 6**1**)  Supplementary Tables 1–19
Genes (27): ABCG8, ALDH1L1, CDH18, CSF2, DLK1, FOXF1, GLI3, H2BC26, HECW1, HSPA6, ISM1, KCNK9, KCNQ1, LIN28B, LMX1B, MPC1, NAA60, NAP1L5, OR11L1, PLAGL1, PURG, SLC38A4, USB1, ZIC1, ZIM2, ZNF215, ZNF225

Column: 41588_2023_1520_MOESM4_ESM.xlsx-Supplementary_Table_12-Supplementary_Table_12_Ranks_of_gene_expression_of_the_31_nearest_protein-coding_genes_at_placental_weight_loci
Caption: for fetal sex and gestational duration against fetal (n = 65,405), maternal (n = 6**1**)  Supplementary Tables 1–19
Genes (31): ACTBL2, ADCY5, ADRB1, ARHGAP26, CCNL1, CHRM3, CRPPA, DCST2, DISC1, EBF1, ENTPD4, EPAS1, ESR1, FCGR2B, FES, FKBP5, GPR139, HACE1, HSPA4, KCNQ1, KLF4, NR2F2, NUDT3, PDE10A, PDLIM5, SERPINA1, SLC45A4, SLC6A2, SLC7A5, TBX20, YKT6

Column: 41588_2023_1520_MOESM4_ESM.xlsx-Supplementary_Table_13-Unnamed_12
Caption: for fetal sex and gestational duration against fetal (n = 65,405), maternal (n = 6**1**)  Supplementary Tables 1–19
Genes (31): ACTBL2, ADCY5, ADRB1, CCNL1, DCST2, EBF1, EPAS1, ESR1, FCGR2B, FES, FSTL4, FURIN, GPR139, HSPA4, KCNN3, KCNQ1, KLF4, LEKR1, LMO1, NLRP13, NR2F2, PDE10A, PDLIM5, SERPINA1, SERPINA6, SLC38A4, SLC45A4, SLC7A5, TBX20, VPS33B, ZBTB7B

Column: 41588_2023_1520_MOESM4_ESM.xlsx-Supplementary_Table_13-Unnamed_13; 41588_2023_1520_MOESM4_ESM.xlsx-Supplementary_Table_13-Unnamed_16
Caption: for fetal sex and gestational duration against fetal (n = 65,405), maternal (n = 6**1**)  Supplementary Tables 1–19
Genes (25): ADCY5, ADRB1, ARHGAP26, DCST2, EBF1, EPAS1, ESR1, FCGR2B, FES, FURIN, GCK, GPR139, HSPA4, KCNQ1, LMO1, NLRP13, PDE10A, PDLIM5, SLC38A4, SLC45A4, SLC7A5, TBX20, YKT6, ZBTB7B, ZCCHC10

Column: 41588_2023_1520_MOESM4_ESM.xlsx-Supplementary_Table_13-Unnamed_14
Caption: for fetal sex and gestational duration against fetal (n = 65,405), maternal (n = 6**1**)  Supplementary Tables 1–19
Genes (6): HSPA4, KCNN3, LEKR1, SERPINA2, TBX20, TULP1

Column: 41588_2023_1520_MOESM4_ESM.xlsx-Supplementary_Table_13-Unnamed_15
Caption: for fetal sex and gestational duration against fetal (n = 65,405), maternal (n = 6**1**)  Supplementary Tables 1–19
Genes (10): ADRB1, FCRLA, FKBP5, FSTL4, GPR139, HACE1, MGAM, NUDT3, PMVK, SERPINA1

Column: 41588_2023_1520_MOESM4_ESM.xlsx-Supplementary_Table_14-Unnamed_8
Caption: for fetal sex and gestational duration against fetal (n = 65,405), maternal (n = 6**1**)  Supplementary Tables 1–19
Genes (49): ADCY5, ADRB1, ARHGAP26, ARMC12, ATF6, CCNL1, CDKN1C, CHRM3, DENND3, DISC1, DPY19L1, EGLN1, EPAS1, ESR1, EXOC8, FCGR2A, FCGR2B, FCGR3A, FCGR3B, FES, FURIN, HDDC3, HSPA4, IFI27L2, JAG1, LMO1, MAN2A2, NKX3-1, PDLIM5, RCCD1, RPL10A, SERPINA1, SIPA1L2, SLC22A4, SLC22A5, SLC25A37, SLC38A4, SLC45A4, SLC7A5, SPRTN, SRPK1, TBX20, TEAD3, THBS3, TIPARP, TSNAX, TULP1, VPS35L, ZBTB7B

Column: 41588_2023_1520_MOESM4_ESM.xlsx-Supplementary_Table_14-Unnamed_9
Caption: for fetal sex and gestational duration against fetal (n = 65,405), maternal (n = 6**1**)  Supplementary Tables 1–19
Genes (50): ADCY5, ADRB1, ARHGAP26, ARMC12, ATF6, CCNL1, CDKN1C, CHRM3, DENND3, DISC1, DPY19L1, EGLN1, EPAS1, ESR1, EXOC8, FCGR2A, FCGR2B, FCGR2C, FCGR3A, FCGR3B, FES, FURIN, HDDC3, HSPA4, IFI27L2, JAG1, LMO1, MAN2A2, NKX3-1, PDLIM5, RCCD1, RPL10A, SERPINA1, SIPA1L2, SLC22A4, SLC22A5, SLC25A37, SLC38A4, SLC45A4, SLC7A5, SPRTN, SRPK1, TBX20, TEAD3, THBS3, TIPARP, TSNAX, TULP1, VPS35L, ZBTB7B
